Paper: PMC6146656 (part 1 of 3)
Gene lists read by software from the paper's tables and supplementary files (Rummagene). Names were converted to human gene symbols, whatever the organism studied; row order is not kept.

Column: mmc7.xlsx-Table_S6-Gene_Symbol
Caption: FC >1.5 assigned 251 proteins (Figures 5A, 5B, and S6A, all predictions shown in **Table S6**)  Table S6. Predicted Block of Viral Genes Targeting 251 Human Proteins, Related to Figure 5
Genes (245): PKLR, PHGDH, CLTB, MORC2, CHST12, KMT2B, ITPR1, PTPRJ, QSOX1, KIDINS220, RABGAP1L, PODXL, DENND11, TSPAN13, MDH1, TTC9, GBE1, UBE2K, CYTH2, SEZ6L2, FASTKD1, MGAT1, BLMH, UBE2L3, RIN1, SAMD8, MICA, NUTF2, ACVR1, SLC38A9, ENOPH1, TBCD, ITGA2, ZNF185, PLXNB1, WDR1, LRRC1, IGSF8, MTRF1L, FNTA, TOX2, MEGF8, TMEM205, FAM177A1, PHF1, TNFRSF10A, B4GAT1, SBF2, SALL2, PSPH, PHETA2, SLC60A2, LRP1, CAPS, WDR7, POMK, RIPK1, SHISA5, STK38L, STARD3, RABGGTA, TFDP2, PTPN11, IFNGR1, TNKS, RFK, PRKG1, PPM1B, VLDLR, DIAPH3, LYPLA2, GPNMB, PCDHGB5, ENO2, ERBIN, FCGRT, REL, ATP13A1, RNF145, SDC1, ASRGL1, DCAF6, BLVRB, GINS4, SLC43A2, ARMC9, SCRN1, PPWD1, PFKM, PKM, USP47, ADAMTSL4, CD99, EFNB1, OLA1, SMURF1, NECTIN2, LRRC7, LMAN2L, LIPG, CD276, DYNC2I1, RYBP, RAP2B, LRRC8E, PTPRM, TSPYL4, SSU72, DNAJC25, FAM168B, WDR44, TARS1, PLXNA2, DNM1, THBD, DLGAP5, NFKBIA, HLA-A, PANX1, SYNGAP1, CDH3, DMAC2, SCARA3, HLA-C, CYB5R1, PLCL1, OBI1, CBX2, RELT, PLIN2, AKT3, BUB1, ACYP2, QNG1, F3, CASK, SCRIB, PLEKHJ1, OXTR, TUBA1C, CTR9, BTN2A1, TBC1D20, FAM171A2, MPZL1, LBH, CARD6, KCNQ1, VAMP5, RARA, RABGAP1, PLXNA1, EPHA2, HLA-B, PLS1, HLA-F, ABAT, B3GNT5, TNFRSF12A, ZBTB1, CHID1, FEZ1, APLP2, GNAQ, SPAG5, HERC5, SNX21, ANLN, TAGLN2, GOT1, EVC2, PLXNB2, ZMYM1, ALCAM, NUP210, CD99L2, PLXNA3, BCL2L11, SIGIRR, EIF4EBP1, ABCC1, CA13, FIRRM, LNPEP, ZNF304, RASSF2, CHMP2B, HELLS, CDC37, B4GALT7, THADA, ITGA4, ECE1, NUCB2, TP53BP1, DCBLD2, SEMG1, EPCAM, S1PR2, NADSYN1, PCGF3, DUSP11, AARS1, TJP1, MEGF6, HLTF, COL1A1, CXADR, FARP1, NCR3LG1, NR2C2AP, CYRIA, MT2A, PFKP, ERCC8, SHOC2, LIN37, MEX3A, C6orf89, NIT1, GNA11, STARD5, TRAPPC2, SAYSD1, SPDL1, SKIC8, GINS3, DMXL1, ITGA6, COTL1, DENND5A, FIGNL1, DNAAF2, SAMD4A, GDE1, EFHD2, MLKL, JAM3, MAP4K4, PDCD6IP, ALKBH8, LAPTM4A, B2M, ALS2, SIPA1L1

Column: mmc4.xlsx-Table_S3A-Gene_Symbol
Caption: at significant levels during the 0- to 18-hr analysis, using DAVID software (see also **Table S3**)  Table S3. Analysis of Synthesized Proteins from the 18-hr pSILAC Screen, Related to Figure 2(A) Human proteins with KsynHCMV/Ksynmock > 3 and p < 0.05. (B) Viral proteins with p < 0.05. (C) Enrichment of functional pathways among human proteins from Table S3A
Genes (63): UBE2S, IFIH1, SGO2, CFH, FOS, OASL, ETS2, SGMS2, AFTPH, IFI44, LIG4, SRPK2, MCL1, ISG15, TTC14, RNASE4, SIX1, ZNF35, FOSB, MX2, PPP1R15A, ESD, C1R, ZC3HAV1, SLC3A2, IFIT1, UTP3, TIMP2, DNAJB9, GRPEL2, KDM6B, ATF3, SPRTN, DCN, IFIT3, ZFAND2A, NR4A2, CLU, RBBP6, TAF7, EPHA4, ANGPTL2, MX1, IFIT2, MASP1, PCOLCE, SRSF4, TGIF1, KLF4, CLEC3B, COL1A1, UBE2T, C1S, VIRMA, RIGI, COG6, KIF18B, LLPH, NOTCH1, HMOX1, CST3, ATF4, SNIP1

Column: mmc4.xlsx-Table_S3C-Unnamed_1
Genes (37): ATF3, MX1, HMOX1, RIGI, IFIT3, SIX1, CLU, MASP1, COL1A1, DNAJB9, IFIT2, RBBP6, ZC3HAV1, IFIH1, ISG15, FOSB, IFIT1, TGIF1, TIMP2, C1R, MX2, KLF4, C1S, NOTCH1, SRPK2, ATF4, UTP3, ZNF35, ANGPTL2, DCN, CFH, CST3, OASL, NR4A2, TAF7, ETS2, FOS

Column: mmc5.xlsx-Table_S4A-Unnamed_1
Caption: domain (for example PLEKHA5) or that function in cell-to-cell adhesion (Figures 4A and S5A; **Tables S4**)  Table S4. Enrichment of Functional Pathways, Related to Figure 4(A–C) Within human proteins identified using “stringent” criteria in each individual screen. (D–E) Within the medium- and high-confidence lists of degraded proteins
Genes (52): ARHGAP35, EFNB2, BUB1B, RALGPS2, NEDD4, SERPINC1, RGS2, PLEKHA5, GRB10, PLD2, EPHB3, DGKH, BNC2, PHLDA1, FRMD6, CYTH2, FGD1, CDC42EP3, PLEKHM1, RIN1, TRAF6, CRTC1, DVL2, TIAM2, BIRC2, FCGRT, PHLDB2, PCDHGB5, PHLDA2, SH3GL2, MLKL, GJA1, ANAPC1, NLGN1, RTL8C, NLGN4X, ANAPC2, ARAP3, ADAP1, ANAPC4, GNA12, PPP1R9B, SMAD3, EPHA5, ITCH, HDAC8, PJA2, MORF4L2, ANAPC5, CSF1, ARHGAP10, NEDD4L

Column: mmc5.xlsx-Table_S4B-Unnamed_1
Genes (149): USE1, FERMT2, FMN2, ARL8B, PARVA, AP2B1, RAB14, VASN, GNAI2, CNTNAP1, CLTC, SAR1B, EHD3, NUCB1, PAK2, COX5A, ATP5MG, GOLGB1, UBR4, CDC42, GLCE, CALD1, DHCR24, ADD3, PPM1G, PRKACA, CACNA2D1, NNT, CD44, RPL7A, GALNT4, IMMT, COMT, TMEM214, PSMD1, STING1, CDC42EP4, EEF1G, GLG1, TMED10, GBA1, SLC6A9, PPP1R9B, PPP3R1, RASA4B, TMED2, CCPG1, SH3GLB1, GNG5, PTRH2, MAPRE1, MME, ITCH, RAF1, ATIC, ARHGAP18, ALCAM, TMEM35A, TOR1AIP2, YWHAB, SYNE2, CDC42BPB, CORO1C, ZMYND11, ATP6V0D1, TMX2, RAP1B, G3BP1, MLKL, VPS26A, ARFGEF2, NFXL1, CTNNA1, SDF4, SNX16, PLXNA3, EVI5L, FDPS, SERBP1, BZW1, RAB5C, NMT2, VAMP5, SEC13, GOLIM4, CTTN, SPTAN1, COPG1, ITPR2, CCDC80, ADD1, ATP2B1, SEC22B, CD99, PI4KA, ENO1, SEC24D, RRBP1, GLT8D1, RAB23, TMEM109, ATL2, HUWE1, IGF2R, EMD, RALGPS2, EEF2, DOCK7, GPX8, CPNE1, CSK, ARHGAP35, SSR1, TMTC3, RAB7A, COXFA4, OSBP, TRIM25, SIRT2, MYH9, ITGA6, TPM1, DNAJC1, AAK1, CHMP5, NIBAN2, RAB8A, S100A6, NAPA, NUCB2, RARS1, ATAD3A, CAPN2, SEC31A, PNPLA6, CLPTM1, BLOC1S1, CKAP4, MTDH, KANK1, TM9SF2, EHD2, SUN1, LRPPRC, RHOC, UBQLN2, RTN4, POMK, NCK1

Column: mmc5.xlsx-Table_S4C-Unnamed_1
Genes (11): FCHSD1, SH3GL1, BCAR1, OSTF1, PRPS1, PRPSAP1, ARHGAP10, PRPS2, NEBL, SH3GLB2, NCK1

Column: mmc5.xlsx-Table_S4D-Unnamed_1
Genes (19): BIRC2, RAF1, ANAPC1, MAP3K3, PRKACB, STMN1, TRAF6, ANAPC5, PPP3R1, PRKACA, GNA12, UBE2N, ANAPC2, MAP3K2, RPS6KA4, ITCH, MAX, ANAPC4, NEDD4L

Column: mmc5.xlsx-Table_S4E-Unnamed_1
Genes (6): ANAPC1, ITCH, TRAF6, NEDD4L, ANAPC4, ANAPC5

Column: mmc3.xlsx-Medium_confidence-Gene_Symbol
Caption: of graphs of protein expression of any of the human and viral proteins quantified. **Table S2**  Table S2. Proteins Identified by All Screens in the Manuscript, and the Combination of Screens, Related to Figures 1–4Separate worksheets are shown for each time point and each inhibitor (MG132/Leupeptin screen), the pSILAC and RNA/protein screens. In each of these cases, “stringent” criteria were used to filter proteins (Figure S1C). Additional worksheets show data for each of the 7 clusters displayed in Figure 3B, and data for the medium- and high-confidence lists of degraded proteins
Genes (133): SH3GLB1, CEP170B, MORF4L2, NCK1, EPHA5, NARS1, PTPN14, ITCH, DHCR24, BEND3, WARS1, PRKACA, BCAR3, RAF1, SAR1A, GJA1, ZNF658, NACC1, SP100, MAN2C1, H1-2, ZBED1, SERPINC1, FCGRT, TRIM25, SUGP2, MAX, MLKL, PCDHGB5, CBR1, HLTF, ARID5B, NAP1L1, DTX3, DMXL1, STARD3NL, UBE2N, PRPS1, EPHB3, NLGN1, CSF1, ADAP1, RIOK1, DCK, PPP1R9B, PPP2R5E, ADAMTS1, RIOK3, AAK1, CSK, CCDC82, POMK, SETX, ANAPC2, CNTNAP1, FDPS, SAR1B, PRKACB, STAT2, PRPS2, RIN1, RHOC, UAP1, PLS3, TIPRL, TRAF6, CRTC2, ANAPC1, LRP5, GNA12, DHFR2, GRIPAP1, DNAH5, ATIC, NUDCD3, PLEKHA5, ARFGEF2, EFNB2, YARS1, NUDT1, RALGPS2, TBC1D17, CDC42EP3, STMN1, RPS6KA4, THUMPD3, GAB1, STK11, NDUFA11, MAP1B, ANAPC5, FRA10AC1, IDI1, MBD4, BIRC2, PPP3R1, ARHGAP35, DCAF5, CYTH2, GLG1, LRRC14, CSGALNACT1, HDAC8, NEDD4L, PLXNA3, DVL2, YWHAB, PACS2, DGKH, WNK1, NCAPH, CCNB2, LMAN2L, ARHGAP10, CBX4, C14orf119, MAP3K2, MORC3, BZW1, SH3BP4, ZNF292, UBR4, MAPRE1, BCAR1, LRP12, ARMC9, ZBTB1, MYL6B, MAGED4, SIRT2, MAP3K3, MGLL, ANAPC4

Column: mmc3.xlsx-High_confidence-Gene_Symbol
Genes (35): ZBED1, PLS3, ANAPC5, NEDD4L, ANAPC1, SUGP2, TRAF6, PTPN14, ANAPC4, RPS6KA4, PRPS1, PRKACA, PPP1R9B, MORC3, CRTC2, DMXL1, GLG1, HLTF, DHCR24, CNTNAP1, H1-2, SETX, MLKL, ARHGAP10, PCDHGB5, RALGPS2, NCK1, MAP3K2, DNAH5, WNK1, ARHGAP35, SP100, PLXNA3, PLEKHA5, ITCH

Column: mmc3.xlsx-CMV_MG_12h-Gene_Symbol
Genes (46): CDC42EP3, NEDD9, DHFR2, LMAN2L, TRAF3IP2, ADAMTS1, ARID5B, RIPOR2, ANAPC5, MORC3, PLEKHA5, TXNIP, FRMD6, NEDD4, BNC2, PPP1R9B, ANAPC4, PUS10, CDC25C, ARHGAP35, DMXL1, MAP3K2, SMAD3, SUPT3H, SH3BP4, TICRR, PHLDA1, ARMC9, RPS6KA4, PHLDB2, MLKL, ITCH, SP100, GJA1, PTPN14, SH3GL2, ANAPC1, TTC8, BEND3, CNTNAP1, TBC1D17, HLTF, NEDD4L, DHCR24, RALGPS2, ZNF462

Column: mmc3.xlsx-CMV_MG_18h-Gene_Symbol
Genes (60): ANAPC1, RGS2, GEM, HLTF, SERPINF2, MAN2C1, MLKL, RTL8C, FCGRT, NDUFA11, HDAC8, KLHL26, NLGN4X, SP100, COL12A1, STC2, SERPINC1, MAGED4, IQGAP3, CSF1, INCENP, MSX1, TTC33, SH3GL2, PLD2, GNA12, SUGP2, MORF4L2, EFNB2, TEAD1, FAM53C, HPS6, MORC3, LRP12, LRRC14, ZBED1, EPHA5, PODN, STK11, BLZF1, ADAP1, TRHDE, CCNB2, RIOK1, PLEKHM1, PCDHGB5, BEND3, CTDSPL, EPHB3, RIOK3, RIN1, PJA2, GRB10, FOS, MASP1, BNIP3L, E4F1, CCNI, MBD4, CCDC82

Column: mmc3.xlsx-CMV_MG_24h-Gene_Symbol
Genes (47): DCAF5, CCDC82, BUB1B, ARHGAP10, DVL2, CRADD, NLGN1, TSTD2, NFKBIE, DAZAP2, PACS2, SH3GL2, NLGN3, FBXO9, TIAM2, PTPN14, GNA12, FGD1, BEND3, MBD4, TRAF6, ARAP3, ARMC9, IRF3, SUGP2, ANAPC2, MASP1, EFNB2, BIRC2, CSF1, TTC33, WDR41, CYTH2, HPD, RTL8C, PHLDA1, ZNG1A, CSGALNACT1, SMYD4, HLTF, BBS7, PHLDA2, DGKH, CRTC1, COL11A1, DPYD, GPN3

Column: mmc3.xlsx-CMV_Leu_12h-Gene_Symbol
Genes (12): PUS10, NEDD4, RGMB, CINP, GLG1, CCDC32, GJA1, GID4, TICRR, ALPK1, NEDD4L, ANGPT1

Column: mmc3.xlsx-CMV_Leu_18h-Gene_Symbol
Genes (12): ADAP1, ZNF658, NDUFA11, EPHB3, TGFBI, LRP5, EPHA5, EFNB2, MASP1, PLD2, FCGRT, GLG1

Column: mmc3.xlsx-CMV_Leu_24h-Gene_Symbol
Genes (6): EFNB2, SARDH, PTX3, DNAH5, COL11A1, CRTC1

Column: mmc3.xlsx-irCMV_MG_12h-Gene_Symbol
Genes (8): TBC1D17, JUN, CCDC8, REV3L, STK26, XBP1, RAD18, SLX4IP

Column: mmc3.xlsx-irCMV_MG_18h-Gene_Symbol
Genes (9): TK1, SLC22A5, COMP, C9, PNRC2, RNF150, DLGAP5, UBE2C, CDCA4

Column: mmc3.xlsx-irCMV_MG_24h-Gene_Symbol
Genes (6): SALL2, NRIP1, FAM111B, CCNC, SERPINA7, KLF2

Column: mmc3.xlsx-irCMV_Leu_12h-Gene_Symbol
Genes (11): SLX4IP, ANAPC13, CFH, ZNF496, GLG1, NR1H2, TECPR1, RAD18, PUS10, TBC1D17, CCDC8

Column: mmc3.xlsx-irCMV_Leu_18h-Gene_Symbol
Genes (6): DNAH5, APOB, PCIF1, ETV6, ABRAXAS1, SLC22A5

Column: mmc3.xlsx-pSILAC-Gene_Symbol
Genes (302): ATL2, DMXL1, SIRT2, NACC1, CALD1, RPS6KA4, KPNB1, SH3BGRL, GABARAPL2, MLKL, STMN1, CACNA2D1, RRBP1, NUCB1, VIM, GNAI2, CAPN2, EPPK1, ANAPC1, RAB5C, SERBP1, DUS2, PTRH2, HUWE1, CEP170B, BLOC1S1, ARHGAP35, HNRNPH2, PNPLA6, IDI1, SAE1, STING1, UBE2F, ZBED1, GLS, RMND1, ITCH, ITPR2, NUCB2, GOLIM4, MAPRE1, LRPPRC, WARS1, NFXL1, PTGES3, COPG1, H1-2, COMT, UBE2N, FRA10AC1, PARP4, SH3D19, KIN, TM9SF2, MAX, VPS26A, TMED2, CBR1, ATP6V0D1, PLAA, SAR1A, PARVA, NSA2, EIF3K, SETX, PSMD2, GFUS, PCBP3, CPNE1, IMMT, ZFYVE26, HSPA9, GTF2H2C, ANAPC4, SUN1, DOCK7, FERMT2, CSK, BPTF, GPATCH4, ZBTB1, USP40, ITGA6, SEC14L1, IGF2R, CHST14, YARS1, NCK1, EME1, FAM114A1, CRTAP, EHD3, UBQLN2, GRIPAP1, ATP2B1, PCNT, EPC1, MAP4, VAMP5, TRIM25, PSMC6, PRPS1, DNAH5, TADA1, PPP1R9B, SAP18, CDC42, NCOR1, SP100, GNB4, NMT2, ENO1, GNB2, CNTNAP1, POLI, PSAP, GLCE, RPS10, SEC24D, TRIM37, USE1, PRKRA, COPS4, IFT25, MPHOSPH8, GNG5, RPL7A, NARS1, RPS15A, RARS1, GALNT4, OTUD7A, CHMP5, DAP3, MORC3, SLC6A9, CD99, SUMO3, PI4KA, ADD1, SPTAN1, SGTA, YTHDC2, MAP1B, PPM1G, ATIC, SMU1, CLTC, RALGPS2, WNT5B, RHOC, COXFA4, HNRNPR, GGH, NAPA, GOT1, TMTC3, ATAD3A, DHCR24, SAR1B, STAT2, ARFGEF2, MRPS22, RAB7A, CLPTM1, THOC7, AP2B1, SUCLG2, EEF2, CD44, TMEM214, AK2, PLEKHA5, CCT6A, MYL6B, CRTC2, SDF4, RAF1, PPP3R1, CKAP4, SYNE2, S100A6, PPP2R5E, GLIS1, RPS15, OSBP, TAF5L, MYH9, CAND1, CCT7, PTPN14, TRAF6, IFT122, ARHGAP18, CTTN, TMX2, HSPA4, TRIM16, ZMYND11, AAK1, SP140L, CCPG1, CORO1C, POMK, RTN4, POLR2D, ELAVL1, NIBAN2, ATP5MG, GOLGB1, UBR1, ADD3, GLT8D1, RPL21, YWHAB, UAP1, PRKACA, WNK1, NSF, ACTN4, MED13, DAXX, MLLT3, TIPRL, RPL23, CBX4, GBA1, GLG1, NNT, DCK, TMED10, ALCAM, RASA4B, PAPSS2, RAB14, G6PD, FDPS, RPF2, FMN2, CCDC80, G3BP1, CTNNA1, RAP1B, PLXNA3, EEF1G, DNAJC1, CHTOP, MYLK, GPX8, RAB23, ST13, UBR4, PSMD1, PAK2, SEC13, SNX16, HNRNPH1, MTDH, TPM2, KANK1, ARL8B, TMEM109, SDF2L1, NFIC, HLTF, COX5A, DTX3, RPE, SEC31A, IPO5, KPNA1, WAPL, FH, VASN, SUPT20H, EGLN1, TPM1, SUGP2, CDC42EP4, SEC22B, PPP2R2A, PLS3, MME, SSR1, BZW1, MAP1A, H1-3, CDC42BPB, NUDT1, RAB8A, NAP1L1, SH3GLB1, AK3, EVI5L, DOP1B, EMD, TMEM35A, ANAPC5, POLR2A, SPAG7, TOR1AIP2, EHD2

Column: mmc3.xlsx-RNA_Protein-Gene_Symbol
Genes (78): CDK17, ME1, TRIM14, CRTC2, PRKACA, HLTF, BRF2, SETX, NUDCD3, STARD3NL, HDAC7, FAM135A, PLS3, DIAPH2, TAB3, BRCA2, PRPS1, NEDD4L, ARHGAP35, DUSP23, SUGP2, OSTF1, PTPN12, MGLL, CASP8, DENND5B, MT1H, NME1, NEBL, PRPSAP1, COL2A1, MAP3K3, FCHSD1, WWC2, C14orf119, RPAP2, ARHGAP10, BCAR1, PLEKHA5, THUMPD3, PRKACB, ANAPC5, ZNF292, FABP3, H1-2, ASIC1, ZSCAN26, TENT2, PCDHGB5, NCAPH, FASN, MAP3K2, ABRACL, PLXNA3, PRPS2, WNK1, ANAPC1, IL1RN, ZFPM2, PYROXD1, CAMSAP2, NCAPG, SH3GLB2, RRM1, PPP1R9B, CD200, TPM3, BCAR3, CTPS1, TSC22D3, KNTC1, SH3GL1, NCK1, GAB1, STK10, TUBB3, AGFG2, DIAPH1

Column: mmc3.xlsx-RNA_Cluster_1-Gene_Name
Genes (421): ULBP1, RAB11FIP1, GGH, TRAF4, ATPAF2, SEMA4D, TDRP, MTF2, KIF13B, TMEM63B, CCDC134, STX7, TMEM147, TMEM135, SLC2A6, CNNM4, PPL, ALDH1A2, FAM234B, ARID3B, RECQL5, CGREF1, CCDC77, YIPF1, SQLE, CD2AP, UGCG, ULK1, CLGN, SLC4A7, VAMP2, ANXA3, ATP1B3, ERO1B, TMEM120A, GCDH, SIRPA, IRS1, ACP6, HTRA2, ZCCHC14, RAB29, ZCCHC2, C1orf226, SLC1A3, GDPD1, ABCC5, AP1G2, CD55, NDUFB1, ACSF2, C6orf132, CHD7, CRELD1, COX6C, PDSS2, POR, DOCK6, SGPP1, GPR108, EMILIN2, RIPK2, DCP2, AP1S1, SNX30, MRPL49, MMUT, MDK, HECA, ARL5B, ZSWIM6, PAIP2B, TMCC1, CORO2A, SLC4A3, SEL1L, NET1, PCDH1, AFTPH, SLC9A6, STX6, MYORG, FAM3C, MAP3K1, ZFYVE1, STX16, CGN, FAM8A1, L1CAM, CBX8, CDS1, ARVCF, ITM2C, NDUFA2, CPM, PPOX, CRIP2, BAHD1, LDHD, LACTB, TRABD, ELAVL4, ST6GAL1, SEC11C, MAGI1, F11R, PYCR1, HSD17B7, GRPEL2, LAMA3, CYB5A, ALDH4A1, DES, NRF1, PDK2, ABTB2, MED25, OGDH, SASS6, CPEB4, IGFBPL1, GKAP1, BAIAP2L1, RAB3A, TM9SF2, PIP4K2C, TMEM97, CDK5RAP2, STRBP, VLDLR, GPAT3, CTSF, TAF5, ZDHHC3, UQCC6, GET4, EPHX2, RALA, HSPA4L, COX6A1, ACSL6, MAP4K1, TECR, CTNNAL1, EP300, MT-CO2, OCIAD2, NSDHL, TP53I11, MTFMT, STAU1, APOE, AASS, HMGCL, CERS6, VWA8, ACOT4, BNC2, REEP4, ALDH2, CADM4, FNIP1, MPST, GXYLT1, MT-ATP6, ARID4A, ZNF280C, SNTA1, CCPG1, PNKP, SLC25A20, GMEB1, MESD, MYO15A, LIFR, RASSF3, CLK1, DHRS7, GLRX5, ACSS1, COXFA4L3, EPHX1, SFXN2, ERMP1, ETFDH, TIMM44, NEURL4, AFDN, P3H2, SPINT2, RUBCN, TSPYL2, MPV17L2, COLGALT2, CHD5, RBPJ, LBR, PNPLA8, THEM6, DGCR2, C2CD2L, ZNF185, NKTR, TMUB1, NCAM1, WFS1, SCML2, OS9, STOML1, FLI1, CPT2, SOX11, FAM169A, SYNRG, GALNT14, DOCK3, ZBTB10, SYNGR2, STX3, ACADM, DHRS13, MCOLN1, SYVN1, GNPTG, CNNM3, RAD18, AP1AR, RHOD, INPP5K, ULBP2, SFMBT2, HMGN5, SLC1A4, TWIST1, CSTF3, ARG2, HMGCR, CLN5, CNNM1, ENO2, GNA13, ACO2, PAIP2, ORMDL2, ATP8B1, CLN3, APBA2, NPC2, LOXL4, GCSH, EPHA4, MMP15, GGT1, AMN1, ACADS, HSD17B10, GTF3C2, SP4, COIL, SEMA7A, INPP5B, BCORL1, C2CD4C, GCA, ACAD10, SPINT1, TICAM2, KLF12, TXNDC11, PCK2, PTK2B, FOXP4, ANKRD40, TAF12, HVCN1, LRWD1, ATF3, SCD, ALDH3A2, TSPAN13, PC, PVR, MAN1A1, DOCK9, NUP210, TFE3, ACSL1, DHCR7, PI4K2A, VWA1, NDUFAF2, SUMO1, ARRB2, SDF2L1, PRXL2A, NBEAL2, TM7SF2, SREBF2, SLC25A44, CNNM2, CHCHD4, PCGF1, NUCB1, RAB6B, TAPT1, GIGYF1, KLHL24, RMDN3, FUNDC2, PLA2G3, GALNT7, CKM, BCL6, SLX4, HAGH, COX17, RDH10, MEX3D, CERT1, BCOR, MBTPS1, MCCC1, SPECC1, PDHX, CTSV, TPST1, DHRS7B, MT-ATP8, CRYL1, ST7, NEO1, FLVCR1, CERS2, CRYZ, AUH, JARID2, SC5D, VMA22, CLSTN3, CRLF1, PRKAA2, ZDHHC13, ST3GAL4, FDFT1, MANF, PREB, YTHDF3, SLC12A5, NHERF1, COA5, PCCA, COX4I1, OCRL, STXBP1, OCLN, GPRC5C, GBA2, PCYOX1L, CEBPG, TST, CERS1, MATN3, ISCU, MRM1, DAAM1, FOXRED1, HERPUD1, NPTXR, CD99L2, SLC67A2, TPST2, FAR2, SUV39H2, DYSF, SLC27A6, YTHDF2, CKB, MRPL4, PDK3, DTNB, S1PR1, SCYL3, PIK3C2A, CCDC186, MFHAS1, SLC25A4, ADM, PBXIP1, VSIR, DDX3Y, FAM241B, BRSK1, MSMO1, ACD, SLC7A5, SLC35F2, PUSL1, GATAD2B, CLPTM1, STXBP2, NXF1, RBPMS2, MPC2, OSBP, FBXO2, CNOT6L, COX7A2L, ARHGAP42, SLC25A33, NCK2, RAB3D, DAGLB, RNF149, SHMT1, SVIP, ATP11B, LONP1, FOSL2, PHC1, ABHD6, SEL1L3

Column: mmc3.xlsx-RNA_Cluster_2-Gene_Name
Genes (1586): UQCRFS1, SF3B6, TOPBP1, SMARCAL1, AKAP1, MED7, SLC25A26, KDSR, DDX23, SLC25A40, HYOU1, NDUFS4, BAP1, PEX14, TTC17, XTBD1, XRN1, WDR89, DYNLL2, ATF2, ARID1A, DMAC2, FAM3A, SPAG1, EYA3, GUF1, SLC25A17, EAPP, SART3, PSMC3, MRPS6, EIF3C, PTDSS2, MRM3, LIN9, ALG3, GHITM, TIMM17A, GPR180, BRWD1, IFT22, B4GALNT1, HMG20A, RPA2, PDIA4, RPS10, LSG1, RFX1, VPS54, MTA2, ING4, KLF3, BAZ1A, MTRR, FAM241A, MAU2, TCHP, VPS8, MUL1, GDAP2, SLC33A1, SNRNP200, TRIM24, PAXIP1, PDPR, CLEC16A, TSLIG2, STX17, STIP1, BARD1, CYCS, GLB1, TOMM70, INO80C, GRPEL1, ELOVL1, WIZ, LUC7L, ATG9A, ATR, SMARCAD1, SLC60A2, TIMM17B, ITSN2, SMCR8, RSF1, TDG, MRPL17, STK3, AGPAT4, NDUFA8, MCM6, CEP192, ARID1B, KDM2B, CDYL, ZMYM2, PRIM1, RDH14, ARMC1, NOLC1, CLTC, TMLHE, PSMC1, DDX20, NUP85, MRPL53, CELF2, MTOR, TNIP1, GTPBP8, PNMA1, SAMD8, TXNDC12, EIF2A, MIMS1, ZNF622, PHB2, LARP1, ALKBH1, GRB2, NAA20, NUP54, PDCD11, TONSL, RPA3, CLPX, BCKDHB, BUD31, MAN2A1, SMARCC2, TMEM192, CMTR1, RBM26, RUNX2, PPP1R15B, ABCB8, EXOSC1, PSME4, ABCD3, NKAP, PHF23, YBX3, MCM3AP, UBXN8, TMEM245, SRCAP, PM20D2, NECTIN1, MTX2, TOP3A, SPATS2, INTS14, ACVR2A, SRRM1, ARGLU1, SEC24C, RBM34, KLHL7, UPF2, RRP12, POM121, TMEM115, EWSR1, KDM3A, OGT, NDUFB2, IMP4, RPRD1A, WWP1, TRMT10C, ACAD8, SNIP1, NUP107, RMND5A, WDR75, PHB1, YBX1, TRAPPC10, PEX5, COXFA4, FAM219A, PSMB6, HSPA13, LRPAP1, STX4, SENP3, ZBTB40, CSNK1D, PRPF40A, SCAI, TIMM9, CCAR2, COX11, RAB11FIP5, INA, PTCD1, HACL1, FSTL3, SEC61B, CIAPIN1, MRPL57, LAS1L, NDUFAF5, SDHAF3, INTS12, MKLN1, FAF2, RAB35, MRPS22, OGFOD1, SRSF9, ACBD5, MON2, ATP5F1A, LIPT1, DHX37, DNAJC3, BRD7, PCNA, VMP1, DHX35, AHCTF1, HADHB, NCOA2, RBM7, RTN4IP1, HIRA, ZNF830, ITPKB, PLRG1, CANT1, SRSF5, MCM3, CDK5RAP1, DDX28, LAMTOR5, COG7, RINT1, ILF2, FASTKD3, NFS1, JAGN1, MACROH2A1, ZMPSTE24, GOLGA1, SLC71A1, CS, HSPE1, RC3H1, GTF2H1, TSLIG3A, EMC3, PAXBP1, MMGT1, GPD2, SIRT5, TRMT11, OXSM, NDUFB8, NUP88, ARL15, GTF3C1, ATP1B1, FANCD2, SRRM2, BCCIP, ATP5MJ, EDRF1, LATS1, RTCB, TAF5L, TMEM39A, HMBOX1, TIMM10B, MPDU1, FBXL20, ERCC3, ATXN2L, ATP5MG, NAGPA, NDUFC2, PTPN1, RANBP6, INIP, ALG2, IL17RA, SYPL1, ETFB, PCGF3, SORBS1, HADHA, SCFD2, ZBTB35, MBD3, SUPT5H, AGO2, SLMAP, EAF1, NCOA5, CACUL1, COX6B1, CSNK1G3, IRF2BP1, TERF2IP, STOML2, EMSY, CDKN2AIP, RCC1L, ATP5PO, NDUFAF3, MPHOSPH8, FAM76B, RRP8, CPNE2, ATP7A, PPP2R2A, TMEM68, GTF2B, SNRNP27, GTF2H5, GRAMD1A, SMIM12, FRS2, REEP5, DNAJB12, POLE3, DDX5, CYP27A1, DDI2, KTN1, FRAS1, PCF11, PAK4, ATAD2, POP7, NUP133, RTRAF, HSD17B4, CENPC, ADIPOR1, FBXO28, YIF1B, MED23, ARHGEF7, VPS45, VDAC2, UBN1, DNAJC16, ASXL2, TIMM29, MRPL42, SS18, ORC4, TBC1D23, KLHL13, ZNF687, UTP4, CCNT2, DNAJC15, NOM1, TRMU, LMTK2, MIER1, PPP2R1B, ALG9, TFB2M, POLR1B, LYRM4, EEFSEC, SDHC, VCP, METAP1D, CHCHD2, NFU1, MRPL43, ATAD2B, TOX4, SLC30A9, IK, SLC30A7, RPP40, PPA2, RALGAPA1, FNBP4, PEX3, ATP6V0A1, BLZF1, GATC, RAB14, CTNNBL1, NDUFA7, DENND3, EIF3F, DNAJB11, UFD1, ATAD3B, CD2BP2, ATP5F1C, LTN1, NCOA3, NPRL2, PURB, NGLY1, MED26, UXS1, NDUFAF7, PSMD8, CEP43, TRIM33, GEMIN7, KIF18A, EFR3B, COA3, POLR3A, KDM6A, PPP2CA, ACAD9, QTRT2, TRAPPC13, LETM1, PSMB4, C18orf21, MED24, GPATCH1, HSPA6, POLR2K, ZFYVE26, CPSF3, RANBP9, MRPS15, IMMT, MSH6, TM9SF4, TENM3, MED13, TIMM8B, SLC25A3, EXT2, MEAF6, ACP2, SNRPC, SEC62, SMURF1, RPS19BP1, SRC, SYMPK, MSANTD2, UBQLN2, RPN1, GSK3A, RBM19, CLIC6, CDKAL1, EPS15L1, SSBP1, MRPS7, CNEP1R1, TRIM4, LARS2, THEM4, TM9SF1, CPSF4, OPA1, CSNK1G1, NOL6, CGRRF1, CSPG4, DLD, SLC61A1, DCUN1D4, PRP4K, ASPHD2, YIPF6, ATP5MF, CLASRP, PARS2, HADH, SEC22A, CBX4, MACROH2A2, NT5DC3, TRAP1, CD58, NDUFA10, L2HGDH, SRRT, POLR3K, OTUD5, TFAM, SMARCA2, RAI1, FASTKD4, DDX39A, RTN3, MRPL15, ZC3HC1, SPCS2, PLA2G12A, CHCHD3, TMEM87A, BRD4, LIAS, CKAP2, RUSC1, KIN, DNAJB9, LSM14B, SLC27A4, HERC2, SPEN, TTLL4, LRIG1, CPT1A, AFG3L2, PSMD2, POLR1G, TMEM201, FDX1, PDP1, PTPRE, CMC2, WBP4, ABCB6, MRPL9, KRR1, EMC10, SMC3, LYN, CELF1, TAF11, ERCC4, BTAF1, MSH2, CNOT8, RTN1, MRPL32, COPG2, CANX, ARL8A, SRFBP1, PHF21A, MORC2, ST3GAL1, TPR, CLP1, INTS5, ABCB7, KMT5B, MARK4, FASTKD1, LRCH1, DDX1, TIMCC, HSPA9, WDR3, MRPS31, APOO, COX19, GINM1, NCOA6, NDUFB9, EXOSC9, SIKE1, CCNK, AUP1, EDEM2, CDT1, GCC2, RAB2B, ATXN2, RPP14, HEXB, MTHFSD, NR2C2, MARS2, AHCYL2, MRPL44, CLPP, EXOSC10, PRPF19, CEP152, LRBA, RALGAPB, SLC25A11, ADPGK, EPC2, GPATCH8, TIMM8A, DSN1, PRR14, ZBTB2, THOC5, USP28, AMMECR1L, WWP2, EIF4ENIF1, BRPF3, GLA, RFC5, PDS5B, GATB, ICAM1, HEATR5B, CDC73, SFXN5, CWC22, GFM1, MINPP1, NUP205, METTL17, NDUFAF4, HSP90B1, MRE11, PTK2, TUSC2, EMC1, DCAF13, ZBTB7A, NAF1, MGA, PKP4, TAF6, MDN1, SLC26A11, HCCS, DYRK1A, PATL1, MLF2, SLIRP, ALDH5A1, POLR2B, CENPQ, POLR1F, SOAT1, KMT2C, BLTP3B, NUP155, MOSPD2, PTRHD1, SUGP1, KYAT3, GLCE, PRRG1, RB1CC1, ATP5PD, MRPL37, TRMT1L, DHX33, EIF4A3, ESF1, TEX264, EFTUD2, DIRAS1, PRORP, TMEM9, ARRB1, MRPL20, UBQLN4, MICU2, GIGYF2, DHODH, SLC4A1AP, AEBP2, GCFC2, LCOR, NPAT, MTERF3, SDHB, ODR4, SLC25A13, INTS4, AKAP9, LIG4, SMPD4, RO60, ITFG1, MICU3, MRPS25, HTATSF1, POLR2A, PHF10, SETD1A, NUP58, SLC25A30, ATP5F1B, MTREX, HINT2, RBM33, ERP44, MTG2, MTFR2, DDX10, ATPAF1, KDM2A, FASTKD5, AQR, TOR1A, ZNF654, GCC1, NPC1, TMEM59, HNRNPAB, POFUT1, TARS2, PRMT1, ZNF800, SGO2, CROT, CDC5L, VRK2, EDC4, FGFR1OP2, ATP6V1D, SDHAF2, GGCX, IP6K1, KCTD5, PHF14, TCOF1, SPOPL, ATP6AP1, RNF2, PECR, YAF2, TRIP4, ELOVL4, CLCN5, SEC61A2, MRPL2, ALAS1, RPUSD4, NUP93, CCDC127, CLTA, ANGEL1, SLC38A1, TMEM33, ACSL5, ATXN1L, RETSAT, UTP25, ATP6V0D1, GALNT1, MBIP, NEK4, CNOT10, COG3, ZKSCAN4, RER1, TIMM21, RXYLT1, SCAF4, CD40, SUCLG1, TIAL1, HSD17B12, PPT1, HIBCH, ZNF462, MLLT10, BAZ2A, RCOR3, CHTOP, RAB33B, OSTM1, BASP1, CHTF18, ADNP2, LETMD1, GOLGA4, MTHFD2, HAT1, BRAT1, NDUFAB1, RLF, RMI2, POLR2H, USP12, ORC2, GTF2E1, IDH3G, VCPIP1, CYB5B, ACIN1, ERP29, ARMH3, SRI, COX15, KLHL18, ZC3H13, SLC25A5, RPUSD2, KPNA4, NOC2L, DPF1, COQ6, POGLUT1, LIN52, VKORC1L1, MTRES1, ZNF318, PPP2R5C, CDK8, DEPDC5, MAPK14, RPRD2, EXOSC3, FAF1, USP33, VMA12, SFSWAP, TOMM22, ATF7, PDHA1, MTCH2, XRCC4, SS18L2, PRMT2IP, AGPS, SYNE2, DDX21, SUPV3L1, BCL7B, IGHMBP2, POLD3, ANKRD13D, TACO1, CRAT, CWF19L1, COA7, OCIAD1, WDFY1, ATP5MK, RPRD1B, RFC4, EIF4E2, NUP43, CBX1, PDZD8, TIMM23B, ATRIP, RGS17, TMX2, ATP1A3, SLC1A1, PSEN1, WDR5, RAB5A, ALG5, CDIPT, RBBP6, NOC3L, SDE2, GOLPH3L, CWC27, RMND1, AAR2, TNRC6B, PPP4R3A, ZBTB11, ADAM10, SAAL1, CHSY3, RAB33A, EZH1, MACO1, ALYREF, TENT4A, ASAH1, NOC4L, CEP350, CLCC1, TDRD3, EED, NHLRC3, THOC1, ZC3H8, TSLIG3B, HPDL, VAPB, SAP130, SUPT4H1, LSM8, MED28, INO80, NVL, HTATIP2, PIGQ, ATF6, CGAS, DDX3X, TK1, RPL26L1, ISOC1, NSFL1C, KRAS, RBM15, KAT7, CBLL1, RETREG3, SMU1, TMCO1, DIPK2A, NDUFA9, SLC25A19, PISD, ZC3H15, ZCCHC17, CCDC51, POP4, BRD1, MCU, BPTF, ATP5PB, ABHD17B, RBBP4, COLGALT1, EBNA1BP2, TOR3A, ACSF3, NDUFB4, PIAS2, BRPF1, IGF2, SLC3A2, LRPPRC, B3GLCT, SMARCA4, COX5A, SPRYD4, EIF2B5, RBM6, KAT6A, MLLT3, INTS11, POLR2C, INTS7, MKRN1, MRPL47, INTS8, RRP1, MRPL18, NDUFAF1, MAD2L1BP, RBM5, ANKRD46, RAMAC, UBE2G2, ZC3H18, CHD8, TSFM, APPBP2, PIGA, LIN37, UQCRC2, SUCO, SLC35B2, CNOT2, HSPA5, NOP2, VPS37C, HMGN3, WDR48, MRPS28, NSRP1, GEMIN4, CWC15, DLG3, NKRF, SON, BOLA3, TENT4B, MORC3, MCUR1, RAB21, NUP214, PEX13, RAD54L2, MED17, COQ7, MRPL46, IPO13, RAB3C, RAB15, PPWD1, YBEY, CYP2U1, RREB1, EIF2B3, HSPD1, TMEM131, RHOT1, SCD5, NDOR1, PPP2R1A, SAP30BP, PYCR2, PAN3, MRPL12, FLCN, ZNF354A, CD47, CHST12, ACSL3, TNRC6A, SUPT7L, DDX17, DPH2, NBEA, KIAA2013, TAF6L, ATRN, FZR1, DDHD1, GRAMD4, FIP1L1, PAF1, POLR2D, VAC14, LUC7L3, TMEM120B, BANP, GINS3, SLBP, ELOA, SIRT1, CDCP1, C1QBP, FLAD1, WDR20, MRPS9, DHX30, MRPL50, GPAM, VRK1, ATP5PF, UFSP2, KIAA1191, TERF2, FBXO11, GCLM, ATP1A1, MFAP1, MRPS2, MRPL13, CUL3, WDR11, MRPS24, ACAT1, PAPOLG, LPCAT1, PSPC1, OAT, ZNF207, TTC13, MYO5A, MBOAT2, UBAC2, GTF3C5, SNRPB, DHX38, POLDIP2, KDM1A, RAB8A, ZNF346, DHX57, SYNJ1, MROH1, IDH3A, TPP2, SMARCD1, ATXN7, COQ5, RBM22, PIGG, MED1, UPRT, CEBPZ, TERF1, GEMIN5, VPS72, CTSL, STAU2, TMX1, HES1, GSK3B, BCL7A, NEMP1, CACTIN, VPS41, STIM2, YARS2, PCNT, MAGT1, NDC1, ZNF609, MECR, CCNH, MRGBP, TMEM70, HDAC2, TAF3, NFRKB, CD320, DERL1, OXNAD1, MCAT, XPR1, UQCRB, PDIA3, TSHZ3, AP1B1, TM9SF3, PHF3, DIS3, SNRNP40, MRPL11, EZR, VPS13A, TNPO2, CPEB2, ZNF281, ZBTB21, ATF7IP, XAB2, ATP2C1, MED22, FBXL19, ETFA, DCP1A, CHCHD1, FBH1, MED19, DCAF7, ACTR6, TOE1, LGMN, MRPS11, TMEM41A, DPM1, DNMT3A, MRPL21, TOR1B, CISD2, GON4L, ACADSB, PET117, TNFAIP2, GGA3, DPF2, KHDC4, PRDM2, ATP6V1H, HSPH1, MCMBP, VPS26B, EMC4, IDH3B, POLG, ATG4C, HDHD3, HEXIM1, PCGF5, USP9Y, GPHRA, ELOVL5, CDS2, LCLAT1, TUBGCP4, CIC, WRNIP1, MED30, PMPCB, CCDC59, DNAJC19, WDR33, C1orf52, TRUB2, B4GALT5, PPIF, VTI1A, NIP7, USP30, CHRAC1, L3MBTL3, MTO1, USP7, AP2B1, GABARAPL1, APC, NSUN4, EVI5, ELAVL1, ABT1, ATP6V0A2, COA4, B3GNT2, UNC13A, CENPV, CACHD1, SLC46A3, SPCS1, FAR1, LRRC8E, NXT1, SFMBT1, TRMT61B, RANBP3, MRPS14, HMGXB3, CSPP1, SNRPF, UBR2, INTS6, LSM12, TFIP11, BOD1L1, CSTF2, DHTKD1, SLC35F6, TMEM127, NAPB, DLAT, ERH, CNOT1, POLR1C, FYTTD1, INO80D, TLR2, BCL2L13, NSL1, REXO4, SF3B5, MRPL22, PTRH2, RNF185, AP1S2, MGAT5, AFF1, SENP6, FOXK2, CNP, AURKA, MFN1, MRPL30, POP5, ORC5, RNPC3, PGAP4, AP1G1, BCAS2, ING1, PHF8, POLK, RAD17, TEFM, CTCF, ALG11, CD9, NUP35, TYW1, ECT2, MIS12, RBM4B, BRMS1, COX7C, MCAM, SPTLC2, DDX6, ACTL6A, FANCI, MRPL51, NCLN, ZFC3H1, SMG7, SIN3B, MRPS23, SNX27, EPB41L1, COX5B, SARS2, MDH2, HABP4, RNFT1, NHP2, RAB4A, WDHD1, COG2, PGS1, ABHD10, C17orf75, TEX10, GRAMD1B, ZNF189, PHTF1, VPS35, PDHB, NELFA, MNAT1, CCNT1, MYBBP1A, PRPF3, PPIE, AK2, RETREG2, COX7A2, LAMTOR3, DHX8, MTERF4, CLPTM1L, GNPAT, TINF2, ROMO1, MRPS18C, GATAD1, CLK3, XRN2, KLF4, MRPS34, PRDM10, SS18L1, TRAPPC8, WDR36, MRPS30, KMT5A, SEMA6B, SFXN1, ELL, RAE1, DNAJC1, ATP6V1F, TMED2, NUP160, TMEM209, KAT5, MRPS27, CLCN7, FXR2, USP3, ZDHHC7, TOP1, HM13, SENP5, R3HDM1, SIRT6, ORC3, GPD1L, NUDT9, DNAJA2, PIAS1, UBR5, MRPL27, SMARCC1, MED31, TIMM50, KIF22, FOXRED2, OXA1L, RBM4, RRP9, MT-ND1, MCM8, GTF3C6, C1GALT1, IGF2BP1, CDC40, ING2, LRRC59, ATP9B, SRPK2, NUP98, FECH, RBBP5, APLP2, SUPT6H, NARS2, EXD2, MED10, COA6, PUS1, FKRP, EMC2, B2M, CAPRIN2, INTS9, SEC24A, PTPMT1, SHANK2, COQ3, TGFBRAP1, C12orf43, PSME3, EDC3, SPINDOC, HACD3, USP19, EEF1E1, C2orf69, NDUFS1, UBE2T, UTP6, ECSIT, UPF1, COQ9, COA1, CREBBP, JADE3, TUBGCP5, POLE2, VPS13D, PSMA2, RPP25, TAF4, ORC1, GDE1, TAF13, ACOX1, MANEA, DIP2B, SCPEP1, ATP6V1B2, CDC6, FAHD1, SPTY2D1, PTCD3, STRN, SNW1, MCM7, TMEM126A, CCDC174, HBS1L, EIF4E, GTF3C3, MCCC2, GRWD1, AHDC1, TMEM131L, MIA3, MRPL3, SGPL1, FKTN, GAR1, PABPC1, CEPT1, CXXC1, TIMM13, PLA2G15, MAEA, NPLOC4, INSR, NDUFS3, PWWP2A, HSCB, TRAPPC11, ITGB3BP, MRPS12, GOT2, MCM2, CDYL2, SYNCRIP, XPA, PARP2, GMEB2, ATF1, AP2A2, SEC23B, PPP1R8, MYEF2, LMBRD2, ME2, PUS3, YTHDC2, MICU1, NSUN5, PTDSS1, NSMCE2, CMC1, NAT10, DDX52, MTERF1, GID4, PIGB, SLC2A13, MIPEP, SNRPD3, KIF2A, ATP6V1E1, ABAT, SLC4A2, KLHL22, NDUFV2, RCOR1, CDK9, PACC1, XPO4, BCKDK, FKBP4, GOLT1B, FXN, JMJD6, SPCS3, JUNB, EMC7, QRSL1, NUP42, RDH11, FARS2, UBE2J1, FIRRM, MRPS33, MOCS1, TRAPPC9, MRPL33, SLC7A2, ARL6, NDUFB5, MRPS10, MALSU1, SAFB2, CSTF1, AP5M1, STBD1, RRAGC, ACOT13, MCM5, CHD1, ARK2N, NUP188, RNMT, IWS1, KPNA2, LMAN2, RSL1D1, NME3, FBXW11, POLR3F, TICRR, STT3B, MED27, BAK1, CCNC, ABCD4, SHB, RSRC2, SCAMP2, PIGU, USF1, ZCCHC8, KCNN4, SRPK1, MTNAP1, POT1, EMC8, ERCC2, STRN3, CISD1, SELENOS, DBR1, CLINT1, MRPS5, GFM2, DDX41, MRPL34, GTF2F2, MRPL39, KLF16, RABL3, MED14, BMAL1, CCDC47, ATL2, YEATS4, LYAR, ATP5IF1, VIRMA, UBE4B, MLH1, ZKSCAN8, RPA1, AIFM1, FRYL, LACTB2, FAM91A1, EIF2AK3, SAMM50
